Paper: PMC5918903
Source: Rummagene, which extracts columns of genes from supplementary tables. Genes are given as human symbols even where the study used another organism, and not in the table's order.

Column: 12885_2018_4346_MOESM2_ESM.docx-2-Initial_adaption_high_viability_1
Caption: Immunohistochemistry was performed as previously described [**2**]  Supplementary data. (DOCX 1430 kb)
Genes (66): ADD2, ALDH2, ANXA9, ATP5MC1, ATP6V0B, BRPF3, C20orf96, CCDC136, CLPB, COX6A1, CTTN, DNHD1, EIF4G1, FABP5, FAM185A, FBXO32, FCGR2B, FCGR2C, GRSF1, H4C15, HEATR3, HERPUD1, HLCS, IAH1, IGF2BP1, INSIG1, LARP1, MAP1LC3B, MAP4, MRTO4, MT1H, NUDC, PFN1, PKM, PLAC8, PLXNA1, POLR2A, POLR2L, PPRC1, PSAT1, R3HDM2, RHEX, RNF187, RRP12, SAE1, SLC46A3, SLC6A6, SPIB, SPNS3, SRRT, TBC1D3C, TBC1D3F, TCEA3, TCOF1, TFDP1, TM6SF1, TMEM116, TNFRSF11A, TPST1, TTL, TUBA1C, UBTF, VKORC1, WBP1, WDSUB1, WHRN
